Source: Rummagene, which extracts columns of genes from supplementary tables. Genes are given as human symbols even where the study used another organism, and not in the table's order.

Genes (7): APLP1, APP, CHL1, SEZ6L, NRG1, SEZ6, APLP2
Column: v1.xml-Table_2-BACE1_Substrate

Paper: PMC7533042
